Gene lists read by software from the paper's tables and supplementary files (Rummagene). Names were converted to human gene symbols, whatever the organism studied; row order is not kept.

Genes (6): RECK, FGFR4, MMUT, TEK, MST1R, VWF
Column: main.nxml-Table_1-Variables

Genes (36): CCL2, SERPINB5, PTPN14, PDGFRA, REN, NDRG3, MST1R, EFNB3, EPHB2, EPHA2, NDRG1, HGF, PDGFB, VWF, SRC, TGFB2, MMP13, PLCG1, HMOX1, TEK, NOTCH3, ANGPT2, CRIPTO, PDPN, PDGFRB, THBS1, FGFR4, CA9, NDRG2, ADAMTS1, DLL4, PTGS2, ITGA6, EPHB1, MMP3, MMP9
Column: mmc1.docx-4-Supplementary_Table_4_Differential_analysis_of_expression_levels_of_97_genes_related_to_angiogenesis_in_cancer_and_adjacent_tissues_of_HCC_in_TCGA

Genes (21): EFNB1, F3, ENG, EPHB2, ETS1, F2RL1, ADAMTS1, ARNT, EPHA2, AKT1, DLL4, EFNB2, ANGPT2, EGLN1, CA9, EP300, EFNB3, CREBBP, CCL2, EPHB1, CDH5
Column: mmc1.docx-5-Supplementary_Table_5_Relationship_between_the_expression_levels_of_97_genes_related_to_angiogenesis_and_OS_of_HCC_in_TCGA

Genes (22): FGF1, ITGB3, HMOX1, FGFR1, ITGB5, MAPK1, ITGA6, FGFR2, HGF, ITGA5, JAG1, ITGAV, FLT1, GREM1, HIF1A, FGFR3, KDR, FGF2, HIF1AN, ITGB1, FGFR4, FLT4
Column: mmc1.docx-6-Supplementary_Table_5_Relationship_between_the_expression_levels_of_97_genes_related_to_angiogenesis_and_OS_of_HCC_in_TCGA_continued

Genes (22): NDRG2, MAPK14, NDRG3, MMP7, PLCG1, NRP2, NOS3, NDRG1, NOTCH3, PDGFB, MST1R, NOTCH2, NOTCH4, PDPN, NOTCH1, MMP9, NEO1, MMP3, PIK3CA, NDRG4, MMP2, MMP13
Column: mmc1.docx-7-Supplementary_Table_5_Relationship_between_the_expression_levels_of_97_genes_related_to_angiogenesis_and_OS_of_HCC_in_TCGA_continued

Genes (22): RECK, PTPN14, SMAD1, SRC, SPRY1, SERPINB5, PLN, PDGFRA, REN, TGFBR3, CRIPTO, TGFB2, TGFBR1, PDGFRB, TGFB3, TFCP2, TEK, TGFB1, PTGS2, TGFA, PECAM1, PROX1
Column: mmc1.docx-8-Supplementary_Table_5_Relationship_between_the_expression_levels_of_97_genes_related_to_angiogenesis_and_OS_of_HCC_in_TCGA_continued

Genes (10): VWF, TYMP, TIMP1, TNC, THBS1, TIMP2, VEGFB, VEGFC, TIMP3, UNC5B
Column: mmc1.docx-9-Supplementary_Table_5_Relationship_between_the_expression_levels_of_97_genes_related_to_angiogenesis_and_OS_of_HCC_in_TCGA_continued

Genes (492): SPSB1, CCDC150, MST1R, SUGP2, CNTN5, DYNC1H1, AKAP13, MAPK12, CMYA5, TUBGCP6, FBXL18, COL4A2, AKNA, CHRNA4, HCFC1, SPTBN1, CILP, SUSD1, VIRMA, ONECUT2, KIF20B, SF3B2, TATDN2, MICALL1, CLK3, MICAL3, ZRANB2, SNX18, CEP89, WDR91, PIGO, PCLO, FAM184A, CIT, CIROZ, SPEF2, IRF3, PLK1, PRICKLE3, AFDN, GGA2, AGO1, FHIP2B, CDK5RAP2, CRHR2, NHS, RAI1, ANKFN1, FER1L6, CSRNP3, TP53BP2, SFSWAP, TNFRSF11A, PIK3C2B, GCN1, VWA5B2, ZFYVE9, DNAH1, STARD9, JRK, ADGRA2, CNTRL, FHIP1A, SEMA4B, NPIPB2, CPLANE1, HMGCR, UNC80, ADGRF3, DAB2IP, KLHL21, CEP295, REXO1, DBH, PXDNL, TMPRSS9, PCDH1, MMS19, LIMCH1, TBC1D9, FLNC, YLPM1, XIRP1, PIAS3, SRCAP, CARD10, FEV, LYST, SCAPER, ANPEP, CDH11, SLC4A2, GRIN2A, SYNE1, COL12A1, FLNA, SLC44A2, PARP4, TCF25, DGKZ, TLN2, GET4, SCN9A, CHRD, PLEKHH1, GABRE, TRIM32, PTPRJ, PEAK1, ANKRD26, SCN4A, MCF2L, TENM2, DAPK1, INSRR, BIN2, PHF14, ABCA13, GABPB1, DNAH14, UPF2, SCARA3, MED13, SPTBN4, ATP5F1A, LCOR, C1orf116, WDR90, RECK, TRPV1, NDUFV1, GPR50, DSP, USP39, HYDIN, RAPGEF4, KIAA0319, SON, TRIOBP, SYNJ1, GAPDHS, RIMS2, POM121L2, TBX2, TRAPPC9, TMCO4, ITGB4, MLIP, NAV3, TMEM131L, COL24A1, AKAP1, SLC9A3, SPATA31C1, UBR3, OR5L1, MYO18B, RELN, CEP170B, RTEL1, PTK7, ABCA4, DNAH8, MUC12, SPATA31D1, GATA2, RTL1, RYR1, PCSK5, TRANK1, MYOF, ADAMTSL1, IGSF10, ADCY10, UBR4, RERE, FRAS1, TEX15, NCAN, SRPK3, ZP3, ANKRD33B, ZNF675, MICALL2, HEATR5A, STAB2, CCDC66, ARHGAP30, SPEN, COL4A4, TRIM3, GFAP, TEK, NLRP12, TTC28, CFAP61, PLEC, ZNF512B, NOD1, F5, MTMR6, MYO7B, KIZ, AGBL4, KNL1, VCAN, TP53BP1, DOCK2, SEMA5A, SYNE2, MUC19, RYR3, THBS3, ZNF473, PTPRS, CACNA1D, ZZEF1, INTS1, CDCA2, TSC2, SULF2, SLC7A14, SMARCA2, TMEM191C, GBP7, HTATSF1, SGK1, ZNF717, ZNF318, WWP2, COL4A3, MUSK, PCCB, PEAR1, DYNC2H1, SLC24A4, AXIN1, LOXHD1, NOL6, LAMB2, PLXNA1, ATP2B4, OR2C1, COL16A1, CELF6, UIMC1, CACTIN, AHNAK, RAB3GAP1, GSE1, DIS3L2, METTL3, SBF1, CHD5, DENND5A, NYNRIN, LAMB3, ZNF709, ABCA9, SHOX2, UNC13D, SORL1, ZEB2, LRRC8C, PRAMEF1, EIF4G3, PGS1, ABCC9, USF3, UCKL1, MATN4, MTMR14, LAMA5, SLF2, MBD6, CECR2, TRRAP, INTS11, SPTA1, PRAM1, FGFR4, JCAD, LEPR, CRYBG3, ADAMTS16, SACK1E, SMARCC2, FUT8, FBXW9, AGAP2, DDX54, TSPOAP1, PREX2, PLEKHG6, RASSF4, TAOK2, GPRIN1, PRAMEF17, ADAMTS9, CLTCL1, NFRKB, TSC22D1, FBN2, VWF, DNAH17, STON2, CHD8, FBXO34, TFAP2E, MAGI2, CASS4, MRC1, CAMTA1, KIF7, FBXO38, ADAM17, MYH2, NOS1, TACC2, TNR, VWA8, CROCC2, EPHA8, SORCS1, CFAP57, CEP131, SIRPA, AGAP3, KIF1A, TBC1D14, COPG1, MTOR, LIMK1, ATP7B, TMEM67, RELCH, TNPO3, BLTP1, RNF213, PTK2, DNHD1, LRCH4, APC, SLC6A4, PER1, FAM47C, PSG4, USH2A, FAT1, TNPO2, UHMK1, SCAP, FRMD8, DOCK6, LRTOMT, SRP68, TET2, FNIP1, ABCC8, CIB4, PDK4, USP19, ZC3H13, COL7A1, ANKRD17, KIF13A, FZD6, LIG1, TCTN1, RAB3GAP2, MAP3K4, SLC38A10, MALRD1, VPS13D, PPP2R1A, GPBAR1, CDH3, NPHP4, COL19A1, ENO3, OR10G2, WDR59, ASXL2, KIF22, ADAMTS19, DMXL1, PFKFB3, AGBL5, OTOP1, MAT1A, SPAG5, PCDH15, PKHD1, SLC4A3, KIT, PML, DNAH3, HERC1, ZNF285, PCNX3, CUL3, KRT15, MYO15B, RBMXL2, ZNF831, PIKFYVE, HELZ2, GIT2, TMEM184A, GAREM1, KSR2, TRIP12, NID2, CDC42BPG, TGM2, ERBB4, AP1S3, ADCK2, CSF1R, GPR148, DDX11, DGCR2, HIP1R, ZNF609, ABCG1, ZNF865, VWCE, MED12, ZNF143, CACNA1A, ROS1, CIBAR1, TRPM2, TNS1, GSN, HAP1, ANK3, COL6A5, CACNA1I, BACH2, DGLUCY, COL6A6, RAPGEF2, KLF18, CACNA2D2, SETD5, IGFN1, COL10A1, EXOC3L2, FNDC1, ADAMTS10, PLXNA4, ODAD2, NAV2, CABIN1, LRP5, CUBN, POP1, URB2, POLQ, KLK5, HIPK2, THRAP3, MPRIP, CACNA1E, STXBP2, LMO7, MUC3A, PHLPP1, FAM194C, FRMPD1, CIC, LAMA3, DEPDC5, ZNF324, KLHL9, ZSWIM5, WDR62, ANKRD11, ZNF837, ALPP, DVL1, PHC1, PRAMEF14, ZNF341, TTC16, GRIP2, DUOXA1, CPAMD8, FUCA1, POLR1A, NYAP1
Column: mmc2.xlsx-Sheet1-Supplementary_Table_2_List_of_mutated_differential_genes_between_remission_and_non-remission_groups

Paper: PMC12169781
